Gene lists read by software from the paper's tables and supplementary files (Rummagene). Names were converted to human gene symbols, whatever the organism studied; row order is not kept.

Genes (21): MCM3 SKP2 CCNF RBL2 BRCA2 CDK6 CCNE1 CDK2 CDK4 MCM5 MCM2 TFDP1 CHEK2 ANAPC2 CDKN2B RAD1 CDKN1A CCND2 CCND1 MCM4 CDK5RAP1
Column: 41598_2024_Article_60754.nxml-Table_1-Unnamed_2

Genes (29): BRAF TNFRSF10B BCL2L10 BNIP3L DAPK1 CRADD BCL2L11 TRADD TNFRSF9 IGF1R PYCARD BID CD27 CASP9 TNFSF8 CASP1 TNFRSF1B TNF DIABLO TNFSF10 BCL2A1 FAS BAG1 RIPK2 CASP10 NFKB1 BCL2L2 NAIP CD70
Column: 41598_2024_Article_60754.nxml-Table_2-Unnamed_2

Paper: PMC11091204
